Paper: PMC8635875
Gene lists read by software from the paper's tables and supplementary files (Rummagene). Names were converted to human gene symbols, whatever the organism studied; row order is not kept.

Column: 9939331.f1.docx-1-Gene
Caption: Supplemental Table S1: the sequences of primer RNA. Supplemental Table S2: univariate Cox regression analysis of differentially expressed MTGs. Supplemental Table S3: clinical characteristics of high- and low-risk patients. Supplemental Table S4: regulatory relationships between these TFs and prognostic related MTGs. Supplemental Table S5: the binding sites of transcription factors in the promoter region of prognostic MTGs were predicted by JASPAR database. Supplemental Table S6: difference of immune cell infiltration in patients with ccRCC under different clinical characteristics stratification. Supplemental Table S7: the clinical information of corresponding ccRCC patients. Supplemental Figure S1: relationship between gene modules and clinical variables based on WGCNA analysis. Supplemental Figure S2: ROC curve analysis of prognostic MTGs and signature. Supplemental Figure S3: GSEA of prognostic MTGs. Supplemental Figure S4: correlation of prognostic MTGs with immune infiltration in ccRCC. Supplemental Figure S5: correlation of prognostic MTGs with RNA modification in ccRCC. Supplemental Figure S6: RT-qPCR results were obtained after transfection of PBX1-overexpressed plasmid and interference plasmid. Supplemental Figure S7: functional enrichment analysis of TFs. Supplemental Figure S8: immunofluorescence analysis of M2 macrophage marker CD163 in ccRCC and normal renal tissue. Supplemental Figure S9: prognostic potential of the MTG-based signature in chRCC  Click here for additional data file
Genes (31): ABAT ABCB6 ABCD1 ACAA1 ACAD11 ACADSB ACLY ACOT11 AGMAT AGXT AKR1B10 ALDH1L2 ALDH4A1 ARG2 ATAD3B BAX BBC3 BCL2A1 BCL2L10 BDH1 BID BNIP3 CBR3 COX4I2 CPT1B CYP27B1 DCXR EFHD1 FABP1 FDXR FECH

Column: 9939331.f1.docx-1-Gene_1
Genes (30): FKBP10 GATM GLDC GUK1 HMGCS2 HTATIP2 IFI27 LDHB MRPL53 MRPS6 MTHFD2 OGDHL OTC PCCB PCK2 PDK1 POLG2 POLQ PRDX4 PRODH2 PYCR1 RDH13 SFXN3 SHMT2 SLC25A27 SOD2 STAR SUCLG1 TRMT1 UCP3

Column: 9939331.f1.docx-3-Transcription_factors
Genes (26): BATF CEBPB CENPA E2F1 E2F7 ETS1 EZH2 FOXM1 FOXP3 GATA3 GATA4 LEF1 LMNB1 MEF2B MYB MYBL2 NCAPG PBX1 PML POU5F1 RBP2 RUNX1 SALL4 SPDEF SPIB STAT4

Column: 9939331.f1.docx-3-Mitochondrial_genes; 9939331.f1.docx-4-Gene; OMCL2021-9939331.nxml--Gene
Genes (6): ACAD11 ACADSB BID PYCR1 SLC25A27 STAR

Column: 9939331.f1.docx-4-Name
Genes (17): BATF CEBPB E2F1 E2F7 ETS1 FOXP3 GATA3 GATA4 LEF1 MEF2B MYB MYBL2 PBX1 POU5F1 RUNX1 SPDEF SPIB
